Paper: PMC8849614
Source: Rummagene, which extracts columns of genes from supplementary tables. Genes are given as human symbols even where the study used another organism, and not in the table's order.

Column: pone.0263985.s009.xlsx-ShapeDescriptorsPCA_qtl-Phenotype
Caption: 116 QTLs significantly associated (-log(P) ≥ 3.5) with phenotypic variation across time (S3 and **S4**)  Set of QTLs identified in all the PCA based descriptors across time.Including the region position of the QTL, the position of the SNP peak, the significance, p-value, percentage of variation.(XLSX)  Click here for additional data file
Genes (3): PCSK7 PCSK5 PCSK9
